Source: Rummagene, which extracts columns of genes from supplementary tables. Genes are given as human symbols even where the study used another organism, and not in the table's order.

Genes (9): ALX3, PTPN14, FGFR2, OTX2, DDX59, MID1, PIEZO2, PRRX1, TXNL4A
Column: v1.xml-Table_1-AFFECTED_GENE

Paper: PMC4798872
